Paper: PMC6383185 (part 1 of 3)
Source: Rummagene, which extracts columns of genes from supplementary tables. Genes are given as human symbols even where the study used another organism, and not in the table's order.

Column: mmc7.xlsx-chr1_FPKM-Gene_Name
Caption: Supplementary Table. S1
Genes (1235): ABCA4 ABCB10 ABCD3 ABL2 ACADM ACOT11 ACOT7 ACP6 ACTA1 ACTN2 ADAM15 ADAM30 ADAMTS4 ADAMTSL4 ADAR ADCY10 ADIPOR1 ADSS2 AGBL4 AGL AGMAT AGO1 AGO3 AGO4 AGRN AGT AHCYL1 AIDA AIM2 AK2 AK4 AK5 AKR1A1 AKR7A2 AKR7A3 AKT3 ALDH4A1 ALDH9A1 ALG14 ALG6 ALPL AMIGO1 AMPD1 AMPD2 AMY2A ANGEL2 ANGPTL3 ANKRD13C ANKRD45 ANP32E ANXA9 APCS APH1A APOA2 AQP10 ARF1 ARHGAP29 ARHGAP30 ARHGEF11 ARHGEF16 ARHGEF2 ARID1A ARID4B ARL8A ARNT ARPC5 ARTN ARV1 ASAP3 ASCL5 ASH1L ATF3 ATF6 ATG4C ATP13A2 ATP1A1 ATP1A2 ATP1A4 ATP1B1 ATP2B4 ATP5IF1 ATP5PB ATP6V0B ATP6V1G3 ATP8B2 ATPAF1 AUNIP AURKAIP1 AVPR1B B3GALNT2 B3GALT6 B4GALT2 B4GALT3 BARHL2 BCAN BCAS2 BCL10 BCL9 BEST4 BGLAP BLZF1 BMP8A BMP8B BNIPL BPNT1 BRDT BSND BTBD8 BTG2 C1QA C1QB C1QC C1QTNF12 C1orf116 C4BPA C4BPB CA14 CA6 CACNA1E CACNA1S CADM3 CAMSAP2 CAMTA1 CAP1 CAPN2 CAPN8 CAPZA1 CAPZB CASP9 CASQ1 CASQ2 CASZ1 CATSPER4 CC2D1B CCDC28B CCN1 CCNL2 CCSAP CCT3 CD160 CD1A CD1B CD1C CD1D CD1E CD2 CD244 CD247 CD34 CD46 CD48 CD53 CD55 CD58 CDA CDC14A CDC20 CDC42 CDC42BPA CDC7 CDC73 CDCA8 CDK11A CDK11B CDKN2C CELA3B CELF3 CELSR2 CENPF CEP85 CEPT1 CERS2 CFH CGN CHD1L CHD5 CHI3L1 CHIA CHIT1 CHML CHRM3 CHRNB2 CHTOP CIMAP3 CITED4 CKS1B CLCA1 CLCA2 CLCA4 CLCN6 CLCNKA CLCNKB CLDN19 CLIC4 CLK2 CLSPN CLSTN1 CMPK1 CNIH4 CNKSR1 CNN3 CNST CNTN2 COA6 COG2 COL11A1 COL16A1 COL8A2 COL9A2 COP1 CORT CPT2 CR1 CR2 CRABP2 CRCT1 CREG1 CRNN CROCC CRP CRTC2 CRYZ CSDE1 CSF1 CSF3R CSRP1 CTBS CTH CTNNBIP1 CTPS1 CTRC CTSE CTSK CTSS CTTNBP2NL CYB5R1 CYB5R5 CYP2J2 CYP4A11 CZIB DAP3 DARS2 DBT DCAF6 DCAF8 DCLRE1B DDAH1 DDI2 DDOST DDR2 DDX20 DDX59 DEGS1 DENND4B DEPDC1 DFFA DFFB DHCR24 DHDDS DHRS3 DHX9 DIO1 DISC1 DMAP1 DMRTA2 DMRTB1 DNAJB4 DNALI1 DNASE2B DNM3 DOCK7 DPH2 DPH5 DPM3 DPYD DR1 DSTYK DTL DUSP10 DUSP12 DUSP23 DVL1 DYRK3 E2F2 EBNA1BP2 ECE1 ECHDC2 ECM1 EDARADD EDEM3 EDN2 EFNA1 EFNA3 EFNA4 EGLN1 EIF2B3 EIF2D EIF3I EIF4G3 ELAPOR1 ELF3 ELK4 ELOA ELOVL1 ENAH ENO1 ENSA EPB41 EPHA10 EPHA2 EPHA8 EPHB2 EPHX1 EPRS1 EPS15 ERRFI1 ESRRG ETNK2 ETV3 ETV3L EVI5 EXO1 EXO5 EXOC8 EXOSC10 EXTL2 EYA3 F11R F3 F5 FAAH FABP3 FAF1 FAM151A FAM20B FAM76A FASLG FBLIM1 FBXO2 FBXO6 FCER1G FCGR1A FCGR2B FCN3 FCRL2 FDPS FGGY FGR FH FHL3 FLAD1 FLG FLVCR1 FMN2 FMO1 FMO2 FMO3 FMO5 FMOD FNBP1L FNDC5 FOXD3 FOXE3 FOXO6 FPGT FUBP1 FUCA1 G0S2 GABPB2 GADD45A GALE GALNT2 GATAD2B GBA1 GBP1 GBP5 GCLM GFI1 GGPS1 GIPC2 GJA5 GJA8 GLMN GLRX2 GLUL GMEB1 GNAI3 GNAT2 GNB1 GNG12 GNG5 GNL2 GNPAT GOLPH3L GPA33 GPBP1L1 GPHRA GPN2 GPR161 GPR37L1 GPR52 GPR88 GPSM2 GPX7 GREM2 GRHL3 GRIK3 GSTM1 GSTM2 GSTM3 GSTM4 GSTM5 GTF2B GUK1 H2AC18 H2AC19 H2AC20 H2AC21 H2AC25 H2BC18 H2BC21 H2BC26 H3-3A H3-4 H3C13 H3C14 H3C15 H4C14 H4C15 HAO2 HAPLN2 HAX1 HCN3 HCRTR1 HDAC1 HDGF HEATR1 HECTD3 HENMT1 HES5 HEYL HHAT HIVEP3 HJV HMGCL HMGCS2 HNRNPR HNRNPU HOOK1 HP1BP3 HPCAL4 HS2ST1 HSD11B1 HSD17B7 HSD3B1 HSD3B2 HSPA6 HSPB7 HSPG2 HTR1D HTR6 HYI IARS2 IBA57 ICMT ID3 IFI16 IFI6 IFNLR1 IGSF3 IGSF8 IKBKE IL10 IL12RB2 IL19 IL20 IL22RA1 IL23R IL24 IL6R ILF2 INPP5B INSL5 INSRR INTS11 INTS3 INTS7 IPO13 IPO9 IRF6 ISG15 ISG20L2 ITGA10 ITGB3BP ITPKB IVL JAK1 JTB JUN KCNA10 KCNA2 KCNA3 KCNAB2 KCNC4 KCND3 KCNH1 KCNJ10 KCNJ9 KCNK1 KCNK2 KCNN3 KCNQ4 KDM1A KDM4A KDM5B KHDRBS1 KIF14 KIF17 KIF1B KIF21B KIF26B KIF2C KIFAP3 KISS1 KLHDC8A KLHL12 KLHL17 KLHL20 KLHL21 KMO KPLCE KPNA6 KRTCAP2 L1TD1 LAMB3 LAMC1 LAMTOR2 LAMTOR5 LAX1 LBR LCE1A LCE1B LCE1C LCE1D LCE1E LCE1F LCE2A LCE2B LCE2C LCE2D LCE3A LCE3B LCE3C LCE3D LCE3E LCE4A LCE5A LCK LDLRAP1 LEFTY1 LEFTY2 LELP1 LEPR LEPROT LGALS8 LGR6 LIN28A LIN9 LIX1L LMNA LMO4 LMOD1 LPAR3 LPGAT1 LRP8 LRRC8B LRRC8C LRRC8D LSM10 LY9 LYPLA2 LYPLAL1 LYST MACF1 MACO1 MAD2L2 MAEL MAGI3 MAGOH MAN1A2 MAN1C1 MAP10 MAP1LC3C MAP3K21 MAP7D1 MAPKAPK2 MARK1 MASP2 MAST2 MATN1 MCL1 MCOLN2 MCOLN3 MDM4 MEAF6 MECR MED18 MEF2D MFN2 MFSD2A MGST3 MIA3 MIB2 MICOS10 MIER1 MINDY1 MIXL1 MKNK1 MLLT11 MMACHC MMP23B MOV10 MPL MPZ MPZL1 MR1 MRPL20 MRPL37 MRPL55 MRPL9 MRPS14 MRPS15 MRPS21 MRTO4 MSH4 MSTO1 MTARC1 MTARC2 MTF1 MTF2 MTHFR MTOR MTR MUC1 MUL1 MUTYH MXRA8 MYBPHL MYCBP MYOC MYOG MYSM1 NADK NASP NBL1 NCDN NCF2 NCMAP NCSTN NDC1 NDUFS2 NDUFS5 NEK2 NEK7 NES NEXN NFASC NFIA NFYC NGF NHLH1 NHLH2 NIBAN1 NID1 NIPAL3 NIT1 NLRP3 NMNAT1 NMNAT2 NOC2L NOL9 NOS1AP NOTCH2 NPHP4 NPHS2 NPL NPPA NPPB NPR1 NR0B2 NR1I3 NR5A2 NRAS NSL1 NSUN4 NT5C1A NTMT2 NTNG1 NTRK1 NUAK2 NUCKS1 NUDC NUF2 NUP133 NVL OAZ3 OBSCN OMA1 OPN3 OPRD1 OR10J5 OR10K1 OR10K2 OR10R2 OR10T2 OR10X1 OR10Z1 OR11L1 OR13G1 OR14A16 OR14A2 OR14C36 OR14I1 OR1C1 OR2AJ1 OR2AK2 OR2B11 OR2C3 OR2G2 OR2G3 OR2G6 OR2L13 OR2L2 OR2L3 OR2L5 OR2L8 OR2M2 OR2M3 OR2M4 OR2M5 OR2M7 OR2T1 OR2T10 OR2T11 OR2T12 OR2T2 OR2T27 OR2T29 OR2T3 OR2T33 OR2T34 OR2T35 OR2T4 OR2T5 OR2T6 OR2T7 OR2T8 OR2W3 OR4F16 OR4F29 OR4F5 OR6K2 OR6K3 OR6K6 OR6N1 OR6N2 OR6P1 OR6Y1 ORC1 OTUD7B OVGP1 PABPC4 PADI2 PADI4 PAPPA2 PAQR6 PAQR7 PARK7 PARP1 PARS2 PBX1 PBXIP1 PCSK9 PDC PDE4B PDE4DIP PDZK1 PEA15 PEF1 PEX10 PEX11B PEX14 PEX19 PFDN2 PFKFB2 PGD PGLYRP3 PGLYRP4 PGM1 PHACTR4 PHC2 PHF13 PHGDH PHLDA3 PI4KB PIAS3 PIGC PIGK PIGR PIGV PIK3C2B PIK3CD PIK3R3 PINK1 PIP5K1A PKLR PKN2 PKP1 PLA2G2A PLA2G2D PLA2G2E PLA2G2F PLA2G4A PLA2G5 PLCH2 PLEKHG5 PLEKHM2 PLK3 PLOD1 PLXNA2 PM20D1 PMF1 PMVK PNRC2 PODN POGZ POLR3C POLR3GL POMGNT1 POU2F1 POU3F1 PPCS PPFIA4 PPIE PPIH PPOX PPP1R12B PPP1R8 PPP2R5A PPT1 PRCC PRDM16 PRDM2 PRDX1 PRDX6 PRELP PRKAA2 PRKAB2 PRKACB PRKCZ PRMT6 PROK1 PROX1 PRPF3 PRR9 PRRC2C PRXL2B PSEN2 PSMA5 PSMD4 PSRC1 PTAFR PTGER3 PTGFR PTGS2 PTPN14 PTPN22 PTPN7 PTPRC PTPRF PTPRU PUM1 PYCR2 QSOX1 RAB13 RAB25 RAB3B RAB3GAP2 RAB4A RABGAP1L RABGGTB RAD54L RAP1A RAP1GAP RAVER2 RBBP4 RBBP5 RBM15 RBM8A RC3H1 RCAN3 RCC1 RCC2 RCOR3 RCSD1 REN RER1 RERE RGL1 RGS1 RGS16 RGS2 RGS4 RGS5 RGS7 RGS8 RHBDL2 RHBG RHCE RHD RHOC RHOU RIMS3 RLF RNASEL RNF11 RNF115 RNF187 RNF19B RNF2 RNF207 RNF220 RNPC3 RNPEP RO60 RORC RPA2 RPAP2 RPE65 RPF1 RPL11 RPL22 RPL5 RPS27 RPS6KA1 RPS6KC1 RPS8 RRAGC RSPO1 RUNX3 RUSC1 RXFP4 RXRG RYR2 S100A1 S100A10 S100A11 S100A12 S100A13 S100A14 S100A2 S100A4 S100A6 S100A7 S100A8 S100A9 S1PR1 SASS6 SCAMP3 SCMH1 SCP2 SCYL3 SDCCAG8 SDF4 SDHB SDHC SELE SELL SELP SEMA4A SEMA6C SERBP1 SERPINC1 SESN2 SETDB1 SF3A3 SF3B4 SFN SFPQ SFT2D2 SGIP1 SH2D1B SH2D2A SH3BGRL3 SH3BP5L SH3GLB1 SHC1 SKI SLAMF1 SLAMF6 SLC16A1 SLC16A4 SLC19A2 SLC1A7 SLC25A24 SLC25A33 SLC26A9 SLC2A1 SLC2A5 SLC30A1 SLC30A10 SLC30A2 SLC30A7 SLC35A3 SLC35D1 SLC39A1 SLC41A1 SLC44A3 SLC44A5 SLC50A1 SLC66A1 SLC6A17 SLC6A9 SLC9A1 SLC9C2 SMCP SMG5 SMG7 SMPDL3B SMYD2 SNAP47 SNAPIN SNIP1 SNRNP40 SNRPE SNX27 SNX7 SOAT1 SORT1 SOX13 SPEN SPRR1A SPRR1B SPRR2A SPRR2B SPRR2D SPRR2E SPRR2F SPRR2G SPRR3 SPRR4 SPRTN SPSB1 SPTA1 SRGAP2 SRM SRP9 SRRM1 SRSF10 SRSF11 SRSF4 SSU72 SSX2IP ST3GAL3 ST6GALNAC3 ST6GALNAC5 STIL STMN1 STRIP1 STX12 STX6 STXBP3 SV2A SYDE2 SYF2 SYT11 SYT14 SYT2 SYT6 SYTL1 SZT2 TACSTD2 TADA1 TAF12 TAF13 TAF1A TAF5L TAGLN2 TAL1 TARBP1 TARDBP TARS2 TAS1R1 TAS1R2 TAS1R3 TBCE TCHH TESK2 TFAP2E TFB2M TGFB2 TGFBR3 THBS3 THEM4 THEM5 THRAP3 TIMM17A TINAGL1 TIPRL TLCD4 TLR5 TM2D1 TMCO1 TMEM125 TMEM201 TMEM51 TMEM54 TMEM59 TMEM79 TMEM9 TNFRSF14 TNFRSF1B TNFRSF25 TNFRSF4 TNFRSF8 TNFRSF9 TNFSF18 TNFSF4 TNN TNNI1 TNNI3K TNNT2 TOE1 TOMM20 TOMM40L TOR1AIP1 TOR1AIP2 TP53BP2 TP73 TPM3 TPR TPRG1L TRABD2B TRAF5 TRAPPC3 TRIM11 TRIM17 TRIM33 TRIM62 TRIM63 TRIT1 TRNAU1AP TRNP1 TSNAX TSPAN1 TSPAN2 TSSK3 TTC39A TTF2 TUFT1 TUT4 TXLNA TXNDC12 TXNIP UAP1 UBAP2L UBE2J2 UBE2T UBE2U UBE4B UBIAD1 UBQLN4 UBR4 UCHL5 UCK2 UFC1 UHMK1 UQCRH UROD USF1 USH2A USP1 USP21 USP33 UTP25 UTS2 VAMP3 VAMP4 VANGL2 VAV3 VCAM1 VHLL VPS45 VPS72 WARS2 WASF2 WDR3 WDR77 WLS WNT2B WNT3A WNT4 WNT9A WRAP73 XCL1 XCL2 XPR1 YARS1 YBX1 YRDC YTHDF2 YY1AP1 ZBED6 ZBTB17 ZBTB18 ZBTB40 ZBTB8A ZC3H11A ZC3H12A ZDHHC18 ZFYVE9 ZMPSTE24 ZMYM4 ZMYM6 ZNF281 ZNF326 ZNF436 ZNF496 ZNF593 ZNF695 ZNF697 ZNHIT6 ZP4 ZYG11A ZYG11B

Column: mmc7.xlsx-chr2_FPKM-Gene_Name
Caption: Supplementary Table. S1
Genes (743): AAK1 AAMP ABCA12 ABCB11 ABCB6 ABCG5 ABCG8 ABHD1 ABI2 ACADL ACKR3 ACMSD ACOXL ACSL3 ACTR2 ACTR3 ACVR1 ACVR1C ACVR2A ADAM17 ADAM23 ADCY3 ADD2 ADI1 ADRA2B AFF3 AFTPH AGBL5 AGFG1 AGPS AGXT ALK ALMS1 ALS2 AMER3 ANKRD39 ANKRD53 ANKZF1 ANO7 ANTXR1 ANXA4 AOX1 APLF APOB ARHGAP15 ARHGAP25 ARHGEF4 ARID5A ARL4C ARPC2 ASB1 ASIC4 ASNSD1 ASPRV1 ASTL ASXL2 ATAD2B ATF2 ATG16L1 ATG4B ATG9A ATIC ATL2 ATOH8 ATP5MC3 ATP6V1B1 ATP6V1C2 ATP6V1E2 ATRAID AUP1 B3GALT1 B3GNT2 B3GNT7 BABAM2 BARD1 BBS5 BCL11A BCL2L11 BCS1L BIN1 BIRC6 BMP10 BMPR2 BOK BOLA3 BOLL BUB1 C1D CAB39 CACNB4 CAD CALCRL CALM2 CAMKMT CAPG CAPN10 CAPN13 CAPN14 CARF CASP10 CASP8 CCDC88A CCL20 CCNT2 CCT4 CCT7 CD207 CD28 CD8A CD8B CDC42EP3 CENPA CENPO CEP68 CERS6 CFC1 CFLAR CHAC2 CHMP3 CHN1 CHPF CHRNA1 CHRND CHRNG CHST10 CIAO1 CIRSR CLASP1 CMKLR2 CMPK2 CNGA3 CNOT11 COBLL1 COL3A1 COL4A3 COL4A4 COL5A2 COLEC11 COMMD1 COX5B CPS1 CPSF3 CREB1 CRIM1 CRIPT CRYBA2 CRYGA CRYGB CRYGC CRYGD CSRNP3 CTDSP1 CTNNA2 CUL3 CWC22 CXCR1 CXCR2 CXCR4 CYBRD1 CYP1B1 CYP26B1 CYP27A1 D2HGDH DARS1 DBI DCTN1 DDX1 DDX18 DES DGKD DGUOK DHRS9 DHX57 DIS3L2 DNAH7 DNAJB2 DNAJC10 DNER DNMT3A DNPEP DOCK10 DOK1 DPP10 DPP4 DPY30 DPYSL5 DQX1 DTYMK DUSP11 DYNC1I2 DYNC2LI1 DYSF E2F6 ECEL1 EDAR EEF1B2 EFEMP1 EFR3B EHD3 EIF2AK2 EIF2AK3 EIF2B4 EIF4E2 EIF5B EML4 EN1 EPAS1 EPB41L5 EPC2 EPCAM EPHA4 ERBB4 ERCC3 ERLEC1 FABP1 FAM110C FAM161A FANCL FAP FARP2 FARSB FASTKD1 FASTKD2 FBXO11 FEV FHL2 FIGLA FIGN FKBP1B FKBP7 FLACC1 FMNL2 FN1 FOSL2 FOXN2 FRZB FSHR FZD5 FZD7 G6PC2 GAD1 GAL3ST2 GALM GALNT13 GALNT14 GALNT3 GALNT5 GCA GCC2 GCFC2 GCG GCKR GDF7 GEMIN6 GEN1 GFPT1 GGCX GIGYF2 GKN1 GLI2 GLS GORASP2 GPAT2 GPBAR1 GPC1 GPD2 GPR155 GPR35 GPR55 GPR75 GRHL1 GTF2A1L GTF3C2 GTF3C3 HAAO HADHA HADHB HAT1 HDAC4 HECW2 HES6 HIBCH HJURP HK2 HNMT HNRNPA3 HNRNPLL HOXD13 HOXD8 HS6ST1 HSPD1 HSPE1 HTR2B HTRA2 ID2 IDH1 IFIH1 IFT54 IGFBP2 IGFBP5 IHH IL18R1 IL18RAP IL1A IL1B IL1R1 IL1R2 IL1RN IL33R IL36A IL36B IL36G IL36R IL36RN IL37 IL38 IMMT IMP4 ING5 INHA INHBB INPP1 INPP4A INPP5D INSIG2 IRS1 ITGA4 ITGA6 ITGAV ITGB1BP1 ITGB6 ITM2C ITSN2 IWS1 KANSL3 KCNF1 KCNG3 KCNH7 KCNIP3 KCNJ13 KCNJ3 KCNK12 KCNK3 KCNS3 KDM3A KHK KIDINS220 KIF1A KIF3C KIF5C KLHL41 KYNU LCLAT1 LCT LHCGR LIMS1 LIPT1 LMAN2L LOXL3 LPIN1 LRP2 LRPPRC LRRFIP1 LRRTM1 LRRTM4 LTBP1 LY75 M1AP MAL MALL MAP2 MAP3K19 MAP3K2 MAP4K3 MAP4K4 MAPRE3 MARCO MARS2 MAT2A MATN3 MBD5 MBOAT2 MCEE MCM6 MDH1 MDH1B MEMO1 MERTK METAP1D MFF MGAT4A MITD1 MLPH MMADHC MOB1A MOGAT1 MOGS MPHOSPH10 MPV17 MRPL19 MRPL33 MRPL35 MRPL44 MRPS5 MRPS9 MSH2 MSH6 MSTN MTA3 MTHFD2 MTIF2 MTX2 MXD1 MYCN MYL1 MYO1B MYO7B NAB1 NABP1 NAGK NAT8 NBAS NCAPH NCK2 NCKAP1 NCOA1 NDUFA10 NDUFAF7 NDUFB3 NDUFS1 NEB NEU2 NEU4 NEUROD1 NFE2L2 NFU1 NGEF NHEJ1 NIF3L1 NLRC4 NMI NMS NMUR1 NOP58 NOSTRIN NPAS2 NPHP1 NPPC NR4A2 NRBP1 NRP2 NRXN1 NT5C1B NTSR2 NUCLEOLIN NUP35 OBSL1 ODC1 OLA1 OR6B2 OR6B3 ORC2 ORC4 OSR1 OTOF OXER1 PAIP2B PAPOLG PASK PAX3 PAX8 PCBP1 PCGF1 PCYOX1 PDCD1 PDCL3 PDIA6 PDK1 PECR PELI1 PER2 PEX13 PFN4 PGAP1 PIGF PIKFYVE PKDCC PKP4 PLA2R1 PLB1 PLEK PLEKHA3 PLEKHB2 PLEKHH2 PNO1 PNPT1 POLE4 POLR1A POLR1B POLR2D POMC POTEI POU3F3 PPIG PPIL3 PPM1B PPM1G PPP1CB PPP1R1C PPP1R7 PPP3R1 PREB PREPL PRKAG3 PRKCE PRKD3 PRKRA PROC PROKR1 PROM2 PRPF40A PRSS56 PSMD1 PSMD14 PSME4 PTCD3 PTMA PTPRN PUM2 PXDN QPCT RAB10 RAB11FIP5 RAB17 RAB1A RAB3GAP1 RAB6C RALB RAMP1 RANBP2 RAPGEF4 RASGRP3 RBM45 RBMS1 RDH14 REEP1 REG1A REL RETSAT REV1 RFX8 RGPD8 RHOB RHOQ RMND5A RND3 RNF103 RNF144A RNF25 RNPEPL1 ROCK2 RPE RPIA RPL31 RPL37A RPS27A RPS7 RRM2 RSAD2 RTKN RTN4 SAG SAP130 SATB2 SCG2 SCLY SCN1A SCN2A SCN3A SCN9A SCTR SDC1 SEMA4C SEMA4F SERPINE2 SF3B1 SFTPB SGPP2 SH3BP4 SH3YL1 SIX2 SLC11A1 SLC19A3 SLC1A4 SLC20A1 SLC25A12 SLC30A3 SLC30A6 SLC35F6 SLC38A11 SLC39A10 SLC3A1 SLC40A1 SLC4A10 SLC4A3 SLC4A5 SLC5A7 SLC67A2 SLC8A1 SLC9A2 SLC9A4 SMARCAL1 SMC6 SMPD4 SMYD5 SNRNP200 SNRNP27 SNRPG SNTG2 SNX17 SOCS5 SOS1 SOX11 SP100 SP140 SP3 SPAST SPC25 SPDYA SPHKAP SPOPL SPP2 SPR SPRED2 SPTBN1 SRSF7 SSB ST3GAL5 ST6GAL2 STAM2 STAMBP STAT1 STEAP3 STK11IP STK16 STK17B STK25 STK36 STK39 STRADB STRN SUCLG1 SULT1C2 SULT1C4 SUMO1 SUPT7L TACR1 TAF1B TANK TBC1D8 TCF7L1 TET3 TEX261 TFCP2L1 TFPI TGFA TGFBRAP1 THNSL2 TIA1 TLK1 TLX2 TMBIM1 TMEFF2 TMEM127 TMEM131 TMEM150A TMSB10 TNP1 TP53I3 TPO TRABD2A TRAPPC12 TRIB2 TRIM54 TRIP12 TRMT61B TRPM8 TSGA10 TSLIG2 TSN TTC27 TTN TUBA3E TUBA4A TXNDC9 TYW5 UBE2F UBR3 UBXN2A UBXN4 UCN UGGT1 UGP2 UGT1A1 UGT1A10 UGT1A3 UGT1A4 UGT1A6 UGT1A7 UGT1A8 UGT1A9 UPP2 USP34 USP37 UXS1 VAMP5 VAMP8 VIL1 VPS54 VRK2 WBP1 WDFY1 WDR12 WDR33 WDR35 WDR43 WDR75 WIPF1 WNT10A WNT6 XDH XPO1 XRCC5 YWHAQ ZAP70 ZC3H6 ZC3H8 ZEB2 ZFP36L2 ZNF142 ZNF385B ZNF513 ZRANB3

Column: mmc7.xlsx-chr3_FPKM-Gene_Name
Caption: Supplementary Table. S1
Genes (627): A4GNT AADAC ABCC5 ABHD10 ABHD14B ABHD5 ABHD6 ABTB1 ACAA1 ACAD11 ACAD9 ACKR2 ACKR4 ACOX2 ACP3 ACTL6A ACVR2B ACY1 ADAMTS9 ADCY5 ADIPOQ ADPRH AGTR1 AHSG ALAS1 ALCAM ALDH1L1 ALG3 AMOTL2 AMT ANKRD28 ANO10 AP2M1 APEH APOD APPL1 ARF4 ARHGAP31 ARHGEF3 ARIH2 ARL13B ARL6 ARL6IP5 ARL8B ARPC4 ARPP21 ATG3 ATG7 ATP11B ATP13A3 ATP13A4 ATP13A5 ATP1B3 ATP2B2 ATP2C1 ATR ATRIP ATXN7 B3GNT5 B4GALT4 BAP1 BCHE BCL6 BDH1 BHLHE40 BOC BRK1 BRPF1 BTD CACNA1D CACNA2D2 CACNA2D3 CADM2 CADPS CAND2 CAPN7 CASR CAV3 CBLB CCDC13 CCDC50 CCK CCNL1 CCR1 CCR2 CCR3 CCR4 CCR5 CCR8 CCR9 CCRL2 CD200 CD200R1 CD47 CD80 CD86 CDC25A CDV3 CEP63 CEP70 CEP97 CGGBP1 CHCHD4 CHCHD6 CHDH CHMP2B CHRD CHST13 CHST2 CIDEC CISH CLASP2 CLCN2 CLDN1 CLDN11 CLDN16 CLDN18 CLEC3B CNBP COL6A5 COL7A1 COL8A1 COX17 CP CPA3 CPN2 CPOX CRBN CRIPTO CRTAP CSPG5 CSRNP1 CSTA CTDSPL CTNNB1 CX3CR1 CXCR6 CYP8B1 DAG1 DBR1 DCP1A DCUN1D1 DENND6A DGKG DHX30 DHX36 DLG1 DNAH1 DNAJB11 DNAJB8 DNAJC13 DNAJC19 DNASE1L3 DPH3 DPPA4 DRC9 DRD3 DTX3L DUSP7 DVL3 DYNC1LI1 DZIP3 EAF2 ECE2 ECT2 EDEM1 EEFSEC EHHADH EIF1B EIF2A EIF2B5 EIF4A2 EIF4G1 EIF5A2 ELP6 EMC3 EPHA3 EPHA6 EPHB1 EPHB3 EPM2AIP1 ETV5 EXOG EXOSC7 FAM107A FAM3D FANCD2 FBXL2 FBXO40 FETUB FGD5 FGF12 FHIT FLNB FOXL2 FOXP1 FSTL1 FXR1 FYCO1 FYTTD1 GADL1 GALNT15 GATA2 GBE1 GFM1 GHRL GHSR GK5 GLB1 GLT8D1 GLYCTK GMNC GMPS GNAI2 GNAT1 GNB4 GNL3 GOLGA4 GOLGB1 GORASP1 GP9 GPD1L GPR149 GPR171 GPR87 GPX1 GRK7 GRM2 GRM7 GSK3B GTF2E1 GYG1 H1-8 HACL1 HCLS1 HDAC11 HES1 HGD HHLA2 HLTF HRG HRH1 HTR1F HTR3C HTR3D HTR3E HYAL1 HYAL2 HYAL3 IFT57 IGF2BP2 IL12A IL17RB IL17RD IL1RAP IL20RB IL5RA IMPDH2 IMPG2 IP6K1 IP6K2 IQCB1 IQCF1 IRAK2 ISY1 ITGB5 ITIH3 ITIH4 ITPR1 KALRN KAT2B KCNAB1 KCNH8 KCNMB2 KCNMB3 KIF15 KIF9 KLF15 KLHL40 KNG1 KPNA1 KPNA4 LAMB2 LARS2 LIMD1 LIPH LMCD1 LMOD3 LPP LRRC15 LRRC34 LRRFIP2 LRTM1 LSG1 LSM3 LTF LYZL4 LZTFL1 MAGI1 MANF MAP3K13 MAP4 MAPKAPK3 MASP1 MBD4 MBNL1 MCCC1 MCM2 MECOM MGLL MITF MKRN2 MLF1 MLH1 MME MOBP MON1A MRAS MRPL3 MRPL47 MRPS22 MRPS25 MSL2 MST1 MST1R MTMR14 MUC13 MUC4 MYD88 MYL3 MYLK MYRIP NAA50 NBEAL2 NCBP2 NCEH1 NCK1 NCKIPSD NDUFAF3 NDUFB4 NDUFB5 NEK10 NEK11 NEK4 NFKBIZ NGLY1 NIT2 NKIRAS1 NLGN1 NMD3 NME6 NMNAT3 NPHP3 NPRL2 NR1D2 NR1I2 NR2C2 NSUN3 NUDT16 OGG1 OPA1 OR5AC2 OR5H1 OR5H14 OR5H15 OR5H2 OR5H6 OR5K1 OR5K2 OR5K3 OR5K4 OXNAD1 OXSM OXSR1 OXTR P2RY1 P2RY12 P2RY13 P2RY14 PAK2 PAQR9 PARL PARP3 PARP9 PBRM1 PCBP4 PCNP PCYT1A PDCD10 PDCD6IP PDHB PDIA5 PDZRN3 PEX5L PFKFB4 PFN2 PHLDB2 PIGZ PIK3CA PIK3CB PIK3R4 PLCD1 PLCH1 PLD1 PLOD2 PLS1 PLSCR1 PLSCR2 PLSCR4 PLXNA1 PLXNB1 PLXND1 PODXL2 POGLUT1 POLQ POLR2H POMGNT2 POPDC2 POU1F1 PPARG PPM1L PPM1M PPP1R2 PPP2R3A PPP4R2 PRKAR2A PRKCD PRKCI PROK2 PROS1 PRSS50 PSMD2 PSMD6 PTH1R PTPN23 PTPRG PTX3 PYDC2 QRICH1 RAB43 RAB5A RAB6B RAB7A RAD18 RAF1 RAP2B RARB RASSF1 RBM15B RBM5 RBP1 RBP2 RETNLB RFC4 RFTN1 RHO RHOA RIOX2 RNF13 RNF168 RNF7 ROBO1 ROBO2 ROPN1B RPL14 RPL15 RPL22L1 RPL24 RPL29 RPL32 RPL35A RPL39L RPN1 RPSA RPUSD3 RRP9 RSRC1 RTP1 RTP2 RTP3 RTP4 RUVBL1 RYBP RYK SACM1L SATB1 SCAP SCN10A SCN5A SEC13 SEC22A SEC22C SEC61A1 SEC62 SEMA3F SEMA3G SEMA5B SENP2 SENP5 SERPINI2 SETD2 SETMAR SFMBT1 SH3BP5 SHISA5 SHQ1 SI SIAH2 SKIL SLC15A2 SLC22A13 SLC22A14 SLC25A20 SLC25A26 SLC25A36 SLC26A6 SLC2A2 SLC33A1 SLC4A7 SLC51A SLC6A1 SLC6A11 SLC6A20 SLC6A6 SLC7A14 SLC9A9 SLC9C1 SLCO2A1 SMARCC1 SMC4 SNRK SNX4 SOX14 SOX2 SPCS1 SPINK8 SPTSSB SRGAP3 SRPRB SST ST3GAL6 ST6GAL1 STAB1 STAG1 STIMATE STT3B STX19 STXBP5L SUCLG2 SUMF1 TADA3 TAMM41 TATDN2 TBC1D5 TBL1XR1 TF TFDP2 TFG TFRC TGFBR2 THOC7 THRB THUMPD3 TIGIT TIMP4 TIPARP TKT TLR9 TM4SF1 TMEM108 TMEM115 TMEM43 TMF1 TMPRSS7 TNFSF10 TNIK TNK2 TNNC1 TOP2B TOPBP1 TP63 TRA2B TRAK1 TRAT1 TRIM59 TRIM71 TRMT10C TRNT1 TRPC1 TSEN2 TTLL3 TWF2 UBA3 UBA5 UBA7 UBE2E1 UBP1 UCN2 UMPS UPK1B UQCRC1 UROC1 USP19 USP4 VHL WDR48 WDR6 WDR82 WNT5A WNT7A WWTR1 XPC XRN1 XXYLT1 XYLB YEATS2 ZBTB11 ZBTB38 ZDHHC3 ZIC1 ZMYND10 ZNF148 ZNF35 ZNF502 ZNF639 ZNF662 ZXDC

Column: mmc7.xlsx-chr4_FPKM-Gene_Name
Caption: Supplementary Table. S1
Genes (446): AADAT ABCE1 ABCG2 ABRAXAS1 ACOX3 ACSL1 ADAM29 ADAMTS3 ADD1 ADH1A ADH1B ADH4 ADH5 ADH6 ADH7 ADRA2C AFM AGA AIMP1 ALB AMTN ANAPC4 ANK2 ANKRD17 ANXA3 ANXA5 AP1AR APBB2 ARAP2 AREG ARFIP1 ARHGAP10 ARHGAP24 ARSJ ASIC5 ATOH1 ATP10D ATP5ME ATP8A1 BBS7 BDH2 BMP2K BMP3 BMPR1B BST1 BTC CABS1 CAMK2D CASP3 CASP6 CBR4 CCNA2 CD38 CDKL2 CDKN2AIP CDS1 CENPC CENPE CEP135 CFI CHIC2 CHRNA9 CISD2 CLCN3 CLDN22 CLNK CLOCK CNGA1 CNOT6L COL25A1 COPS4 COQ2 CORIN COX18 CPE CPEB2 CPZ CRMP1 CSN2 CSN3 CTBP1 CTSO CXCL1 CXCL10 CXCL11 CXCL13 CXCL2 CXCL3 CXCL5 CXCL6 CXCL9 CXXC4 CYP2U1 CYP4V2 CYTL1 DAPP1 DCHS2 DCK DCTD DCUN1D4 DDX60 DGKQ DHX15 DMP1 DRD5 DSPP DUX4 EDNRA EGF EIF4E ELF2 ELMOD2 ELOVL6 ENOPH1 ENPEP ENPP6 EPGN EPHA5 EREG ETFDH ETNPPL EXOC1 EXOSC9 F11 FAM13A FAT1 FBXL5 FBXW7 FGA FGB FGF2 FGF5 FGFBP1 FGFR3 FGFRL1 FGG FIP1L1 FNIP2 FRG1 G3BP2 GAB1 GABRA2 GABRA4 GABRB1 GAK GALNT7 GAR1 GC GK2 GLRA3 GLRB GNPDA2 GNRHR GRIA2 GRID2 GRK4 GRPEL1 GRSF1 GRXCR1 GSTCD GUCY1A1 GUCY1B1 GUF1 H2AZ1 HADH HAND2 HAUS3 HERC3 HERC5 HERC6 HHIP HMGB2 HMX1 HNRNPD HPGD HPGDS HPSE HS3ST1 HSD17B11 HSD17B13 HSPA4L HTT IBSP IDUA IGFBP7 IL15 IL2 IL21 ING2 INPP4B INTS12 IRF2 JAKMIP1 KCNIP4 KDR KIT KLB KLHL2 KLHL5 KLHL8 KLKB1 LAMTOR3 LAP3 LDB2 LEF1 LETM1 LIAS LIN54 LRAT LRBA LRPAP1 LRRC66 LSM6 MAD2L1 MAEA MAML3 MAN2B2 MANBA MAPK10 METAP1 METTL14 MGARP MGST2 MMRN1 MND1 MOB1B MRPL1 MRPS18C MSMO1 MSX1 MTHFD2L MTNR1A MTTP MYL5 MYOZ2 NAA11 NAA15 NAAA NAF1 NCAPG NDNF NDUFC1 NEIL3 NEK1 NFKB1 NFXL1 NMU NOA1 NOAZFP NOP14 NPFFR2 NPNT NPY1R NPY2R NPY5R NR3C2 NSD2 NUDT6 NUDT9 NUP54 ODAM OSTC OTUD4 PAICS PALLD PAPSS1 PAQR3 PDCL2 PDE5A PDE6B PDGFC PDGFRA PDHA2 PDLIM5 PDS5A PF4 PF4V1 PGM2 PHOX2B PI4K2B PIGG PITX2 PKD2 PLA2G12A PLK4 PLRG1 POLN POLR2B POU4F2 PPA2 PPARGC1A PPAT PPBP PPID PPM1K PPP2R2C PPP3CA PRDM5 PRDM8 PRIMPOL PRKG2 PROM1 PRSS12 PSAPL1 PTPN13 PTTG2 PYURF QDPR QRFPR RAB33B RAP1GDS1 RAPGEF2 RBPJ RCHY1 REST RFC1 RGS12 RHOH RNF175 RNF4 RPL34 RPL9 RPS3A RRH RUFY3 RXFP1 S100P SAP30 SCARB2 SCD5 SCFD2 SCOC SDAD1 SEC24B SEC24D SEC31A SEPSECS SEPTIN11 SETD7 SFRP2 SGMS2 SLAIN2 SLBP SLC10A6 SLC25A31 SLC25A4 SLC26A1 SLC2A9 SLC30A9 SLC34A2 SLC39A8 SLC4A4 SLC75A1 SLC7A11 SLC9B1 SLC9B2 SLIT2 SMAD1 SMARCA5 SMARCAD1 SMIM20 SMR3B SNCA SNX25 SOD3 SORBS2 SORCS2 SPARCL1 SPATA18 SPINK2 SPON2 SPP1 SPRY1 SRD5A3 SRP72 STAP1 STATH STIM2 STK32B STOX2 STX18 SULT1B1 SULT1E1 SYNPO2 TACC3 TADA2B TAPT1 TBC1D1 TBC1D14 TBC1D9 TBCK TDO2 TEC TENM3 TET2 TLL1 TLR1 TLR10 TLR2 TLR3 TLR6 TMEM128 TMEM129 TMEM175 TMEM184C TMEM33 TMPRSS11B TMPRSS11D TMPRSS11E TNIP2 TRIM2 TRMT10A TRPC3 TSPAN5 TXK UBA6 UBE2D3 UBE2K UCHL1 UCP1 UFSP2 UGDH UGT2A1 UGT2A3 UGT2B10 UGT2B11 UGT2B15 UGT2B17 UGT2B28 UGT2B4 UGT2B7 UGT8 USO1 UTP3 UVSSA VEGFC WDFY3 WDR1 WFS1 WWC2 YTHDC1 ZBTB49 ZFP42 ZFYVE28 ZNF141 ZNF732

Column: mmc7.xlsx-chr5_FPKM-Gene_Name
Caption: Supplementary Table. S1
Genes (503): ACOT12 ACSL6 ACTBL2 ADAMTS12 ADCY2 ADRA1B ADRB2 AFF4 AGGF1 AGXT2 ALDH7A1 AMACR ANKH ANKHD1 ANKRA2 ANXA6 AP3B1 AP3S1 APBB3 APC ARAP3 ARHGAP26 ARHGEF28 ARL15 ARRDC3 ARSB ARSI ARSK ATG10 ATG12 ATOX1 ATP10B ATP6V0E1 B4GALT7 BASP1 BHMT BHMT2 BNIP1 BRD8 BRD9 BRIX1 BTNL3 C1QTNF3 C5orf46 CAMK2A CAMK4 CAMLG CANX CARTPT CAST CATSPER3 CCL28 CCNB1 CCNG1 CCNH CCNO CCT5 CD14 CD180 CD74 CDC23 CDC25C CDC42SE2 CDH9 CDHR2 CDK7 CDO1 CDX1 CENPH CENPK CEP72 CERT1 CETN3 CHD1 CHSY3 CKMT2 CKS1B CLTB CMBL CNOT6 CNOT8 CPEB4 CRHBP CSF1R CSF2 CSNK1A1 CSNK1G3 CTNNA1 CTNND2 CWC27 CXXC5 CYFIP2 CYSTM1 DAB2 DBN1 DCP2 DCTN4 DDX4 DDX41 DDX46 DELE1 DEPDC1B DHFR DHX29 DIAPH1 DIMT1 DMGDH DNAH5 DNAJC21 DND1 DOCK2 DPYSL3 DRD1 DROSHA DUSP1 EBF1 EFNA5 EGR1 EIF4EBP3 ELOVL7 EMB ENC1 EPB41L4A ERAP1 ERAP2 ERCC8 ERGIC1 ETF1 EXOC3 F12 F2R F2RL1 F2RL2 FABP6 FAF2 FAM114A2 FAM13B FASTKD3 FAXDC2 FBLL1 FBN2 FBXL7 FBXO4 FBXW11 FCHO2 FER FGF1 FGF10 FGF18 FGFR4 FLT4 FNIP1 FOXD1 FOXI1 FST FTMT FYB1 G3BP1 GABRA1 GABRA6 GABRB2 GABRG2 GALNT10 GCNT4 GDF9 GDNF GEMIN5 GFM2 GFPT2 GFRA3 GHR GLRA1 GLRX GM2A GNPDA1 GOLPH3 GPBP1 GPX3 GPX8 GRIA1 GRK6 GRM6 GRPEL2 GTF2H2 GZMA HAND1 HAPLN1 HARS1 HARS2 HAVCR2 HBEGF HCN1 HDAC3 HEXB HINT1 HK3 HMGCR HMGCS1 HMGXB3 HMMR HNRNPA0 HNRNPAB HNRNPH1 HSD17B4 HSPA4 HSPA9 HTR1A HTR4 IL12B IL13 IL17B IL3 IL31RA IL4 IL5 IL6ST IL7R IPO11 IQGAP2 IRF1 IRGM ISL1 ISOC1 ITGA1 ITGA2 ITK JMY KCNIP1 KCNN2 KDM3B KGD4 KIAA1191 KIF20A KIF2A KIF3A KIF4B KLHL3 LARP1 LARS1 LCP2 LECT2 LHFPL2 LIFR LMAN2 LNPEP LOX LPCAT1 LSM11 LTC4S MACIR MACROH2A1 MAML1 MAN2A1 MAP1B MAP3K1 MAPK9 MARVELD2 MAST4 MAT2B MATR3 MBLAC2 MCC MCCC2 MCIDAS MCTP1 MED10 MED7 MEF2C MGAT1 MGAT4B MOCS2 MRNIP MRPL22 MRPS27 MRPS30 MSH3 MTREX MTRR MYO10 MYOT MYOZ3 NADK2 NAIP NDFIP1 NDST1 NDUFA2 NDUFS4 NDUFS6 NEURL1B NHP2 NIPBL NKD2 NKX2-5 NLN NME5 NMUR2 NNT NOP16 NPM1 NPR3 NR2F1 NR3C1 NRG2 NSA2 NSD1 NSUN2 NUDCD2 NUDT12 NUP155 OCLN OR2V1 OR2V2 OR2Y1 OR4F3 OSMR OXCT1 PAIP1 PAIP2 PAM PCBD2 PCDHB14 PCSK1 PCYOX1L PDCD6 PDE4D PDE6A PDE8B PDGFRB PDLIM7 PFN3 PGGT1B PHAX PHYKPL PIK3R1 PITX1 PJA2 PKD2L2 PLK2 POLR3G POU4F3 PPARGC1B PPIP5K2 PPP2CA PPP2R2B PPWD1 PRDM9 PRELID1 PRKAA1 PRLR PTCD2 PTGER4 PTTG1 PURA RAB3C RAD1 RAD17 RAD50 RANBP17 RANBP3L RAPGEF6 RARS1 RASA1 RASGRF2 RBM22 REEP5 RETREG1 RGMB RGS14 RHOBTB3 RICTOR RMND5B RNF130 RNF14 RNF180 RNF44 ROPN1L RPL26L1 RPL37 RPS14 RPS23 RXFP3 SAR1B SCAMP1 SCGB3A1 SDHA SEC24A SEMA5A SEMA6A SERF1A SERF1B SERINC5 SETD9 SH3PXD2B SH3RF2 SHROOM1 SIL1 SKP1 SKP2 SLC12A2 SLC12A7 SLC1A3 SLC22A4 SLC22A5 SLC23A1 SLC25A2 SLC25A46 SLC26A2 SLC27A6 SLC30A5 SLC34A1 SLC36A1 SLC36A2 SLC38A9 SLC4A9 SLC6A18 SLC6A19 SLC6A3 SLC6A7 SLC9A3 SLCO4C1 SLCO6A1 SLIT3 SLU7 SMAD5 SMN1 SMN2 SNCAIP SNX18 SNX2 SPARC SPDL1 SPINK1 SPINK13 SPINK5 SPOCK1 SQSTM1 SRA1 SRD5A1 SRFBP1 SRP19 SSBP2 ST8SIA4 STARD4 STC2 STING1 STK10 STK32A SUB1 SYNPO TAF7 TAF9 TARS1 TAS2R1 TBC1D9B TBCA TCERG1 TCF7 TCOF1 TENM2 TENT2 TENT4A TERT TGFBI THBS4 THG1L TICAM2 TMED9 TNFAIP8 TNIP1 TNPO1 TPPP TRIM23 TRIM36 TRIO TRIP13 TRPC7 TSPAN17 TSSK1B TTC1 UBE2B UBE2D2 UBLCP1 UGT3A1 UGT3A2 UIMC1 UTP15 VCAN VDAC1 WDR36 WDR55 WNT8A WWC1 XRCC4 YTHDC2 ZBTB35 ZFYVE16 ZMAT2 ZNF300 ZNF346 ZNF354A ZNF354C ZNF366 ZNF622

Column: mmc7.xlsx-chr6_FPKM-Gene_Name
Caption: Supplementary Table. S1
Genes (632): AARS2 ABCC10 ABCF1 ABT1 ACAT2 ACOT13 ADAT2 ADGB AGER AGPAT1 AGPAT4 AHI1 AIF1 AK9 AKAP12 AKAP7 ALDH5A1 ALDH8A1 AMD1 ANKS1A APOM ARG1 ARHGAP18 ARID1B ASCC3 ASF1A ATAT1 ATF6B ATG5 ATXN1 B3GAT2 BACH2 BAG2 BAG6 BAK1 BCKDHB BCLAF1 BEND3 BLOC1S5 BMP5 BMP6 BPHL BTBD9 BTN2A1 BYSL C2 C4A C4B C6orf15 C6orf163 C6orf62 C6orf89 CALHM4 CALHM5 CALHM6 CAP2 CCN2 CCN6 CCNC CCND3 CCR6 CD109 CD164 CD2AP CDC40 CDC50A CDC5L CDKAL1 CDKN1A CDSN CDYL CENPW CEP43 CEP57L1 CFB CGA CGAS CILK1 CITED2 CLDN20 CLIC1 CLIC5 CLPS CLVS2 CMTR1 CNR1 COL10A1 COL11A2 COL12A1 COL19A1 COL9A1 COQ3 CPNE5 CRISP3 CSNK2B CUL7 CUL9 CUTA CYB5R4 CYP21A2 CYP39A1 DACT2 DAXX DCDC2 DDAH2 DDO DDR1 DDX39B DDX43 DEK DHX16 DLL1 DNAH8 DNPH1 DSE DSP DST DTNBP1 DXO DYNLT1 E2F3 ECI2 EDN1 EEF1A1 EEF1E1 EFHC1 EHMT2 ELOVL2 ELOVL4 ELOVL5 ENPP1 ENPP3 ENPP4 EPB41L2 EPHA7 ESR1 ETV7 EXOC2 EYA4 EYS EZR F13A1 FAM184A FANCE FARS2 FBXL4 FBXO5 FBXO9 FGD2 FIG4 FKBP5 FKBPL FLOT1 FOXC1 FOXF2 FOXO3 FRK FRS3 FUCA2 FUT9 FYN GABBR1 GCLC GCM1 GCM2 GCNT2 GJA1 GLO1 GLP1R GMDS GMNN GMPR GNL1 GNMT GOPC GPLD1 GPR6 GPR63 GPSM3 GPX5 GRIK2 GRM1 GRM4 GSTA1 GSTA2 GSTA3 GSTA4 GSTA5 GTF2H4 GTF3C6 GTPBP2 GUCA1A H1-5 H2AC1 H2AC11 H2AC12 H2AC13 H2AC15 H2AC16 H2AC17 H2AC4 H2AC6 H2AC7 H2AC8 H2BC1 H2BC11 H2BC12 H2BC13 H2BC14 H2BC15 H2BC17 H2BC3 H2BC5 H2BC9 H3C1 H3C10 H3C11 H3C12 H3C2 H3C3 H3C4 H3C6 H3C7 H3C8 H4C1 H4C11 H4C12 H4C13 H4C2 H4C3 H4C4 H4C5 H4C6 H4C7 H4C8 H4C9 HACE1 HBS1L HCRTR2 HDAC2 HEBP2 HECA HEY2 HFE HIVEP1 HIVEP2 HLA-A HLA-B HLA-C HLA-DMA HLA-DMB HLA-DOA HLA-DOB HLA-DPA1 HLA-DPB1 HLA-DQA1 HLA-DQA2 HLA-DQB1 HLA-DQB2 HLA-DRA HLA-DRB1 HLA-DRB5 HLA-E HLA-F HLA-G HMGA1 HMGCLL1 HMGN3 HS3ST5 HSD17B8 HSP90AB1 HSPA1A HSPA1B HSPA1L HTR1B HTR1E IBTK ID4 IER3 IFNGR1 IGF2R IL17A IL17F IL20RA IL22RA2 ILRUN IMPG1 IP6K3 IRF4 ITPR3 IYD JARID2 KATNA1 KCNK16 KCNK17 KCNK5 KCNQ5 KDM1B KIAA0319 KIF13A KIF25 KIF6 KIFC1 KLHDC3 KLHL32 KPNA5 LAMA2 LAMA4 LATS1 LMBRD1 LPA LSM2 LTA LTB LTV1 LY6G5B MAD2L1BP MAK MAN1A1 MAP3K4 MAP3K5 MAP3K7 MAP7 MAPK13 MAPK14 MARCKS MAS1 MAS1L MBOAT1 MCHR2 MCM3 MCUR1 MDC1 MDFI MDGA1 MDN1 ME1 MED20 MED23 MICA MICAL1 MICB MLN MMS22L MMUT MPC1 MRAP2 MRPL14 MRPL18 MRPL2 MRPS10 MRPS18A MRPS18B MRS2 MSH5 MTCH1 MTFR2 MTHFD1L MTO1 MTRF1L MYB MYLIP MYO6 NCOA7 NCR2 NCR3 NDUFAF4 NEDD9 NELFE NEU1 NFKBIL1 NFYA NHLRC1 NOTCH4 NRM NT5E NUDT3 NUP153 NUP43 NUS1 OPN5 OPRM1 OR10C1 OR11A1 OR12D2 OR12D3 OR14J1 OR2A4 OR2B2 OR2B3 OR2B6 OR2H1 OR2J1 OR2J2 OR2J3 OR2W1 OR5V1 ORC3 PACRG PACSIN1 PAQR8 PCMT1 PDCD2 PDE7B PDSS2 PEX3 PEX6 PEX7 PFDN6 PGC PGK2 PGM3 PHACTR1 PHF1 PHF3 PHIP PIM1 PKHD1 PKIB PLA2G7 PLAGL1 PLG PLN PM20D2 PNPLA1 POLH POLR1C POLR1H POM121L2 POPDC1 POPDC3 POU5F1 PPARD PPIL1 PPP1R10 PPP1R11 PPP2R5D PPT2 PRDM1 PRICKLE4 PRKN PRL PRP4K PRRC2A PRSS16 PSMB1 PSORS1C2 PTCHD4 PTK7 PTP4A1 PTPRK PXT1 QRSL1 RAB23 RAB32 RAET1E RAET1G RAET1L RANBP9 RARS2 RCAN2 REV3L RFX6 RGL2 RHAG RIMS1 RING1 RIPK1 RIPOR2 RIPPLY2 RNASET2 RNF144B RNF146 RNF182 RNF217 RNF5 RNF8 RNGTT ROS1 RPF2 RPL10A RPL7L1 RPP21 RPS10 RPS12 RPS18 RPS6KA2 RRAGD RREB1 RRP36 RSPH4A RSPO3 RUNX2 RXRB SACK1B SASH1 SCGN SCUBE3 SEC63 SENP6 SERINC1 SERPINB6 SERPINB9 SESN1 SGK1 SIRT5 SLC16A10 SLC17A1 SLC17A2 SLC17A3 SLC17A4 SLC17A5 SLC22A1 SLC22A16 SLC22A2 SLC22A3 SLC25A27 SLC26A8 SLC29A1 SLC2A12 SLC35A1 SLC35B2 SLC35B3 SLC39A7 SLC44A4 SMPDL3A SNRPC SNX14 SNX3 SNX9 SOD2 SOX4 SPDEF SRF SRPK1 SRSF12 SRSF3 STK38 STX11 STX7 STXBP5 SUMO4 SUPT3H SYNCRIP SYNE1 SYNGAP1 SYNJ2 SYTL3 TAAR1 TAAR5 TAB2 TAF11 TAF8 TAGAP TAP1 TAP2 TAPBP TBC1D22B TBC1D7 TBCC TBP TBX18 TBXT TCF21 TCP1 TDP2 TEAD3 TFAP2A TFAP2B TFAP2D TFB1M TFEB TIAM2 TINAG TNF TNFAIP3 TNFRSF21 TNXB TPD52L1 TPMT TRAF3IP2 TRAM2 TRDN TREM1 TREM2 TREML2 TRERF1 TRIM10 TRIM26 TRIM27 TRIM38 TRIM39 TRIM40 TSPYL1 TTBK1 TTK TUBB TUBE1 TULP1 TULP4 TXNDC5 UBD UBE2J1 UBR2 UFL1 ULBP1 ULBP2 ULBP3 UNC5CL UNC93A UQCC2 USP45 UST UTRN VARS1 VEGFA VIP VNN1 VPS52 VTA1 VWA7 WASF1 WDR46 WRNIP1 WTAP XPO5 ZC3H12D ZDHHC14 ZKSCAN3 ZKSCAN4 ZNF322 ZNF451
